Gene lists read by software from the paper's tables and supplementary files (Rummagene). Names were converted to human gene symbols, whatever the organism studied; row order is not kept.

Genes (6): SREBF2, LDLR, ABCA1, HMGCR, CYP7A1, PCSK9
Column: fphar-09-00159.nxml--Gene
Caption: Table **1**  The primer sequences of related genesSREBP2HMGCRLDLRPCSK9LXRαCYP7A1ABCA1β-Actin

Paper: PMC5835308
